Paper: PMC2797535
Source: Rummagene, which extracts columns of genes from supplementary tables. Genes are given as human symbols even where the study used another organism, and not in the table's order.

Column: 1471-2164-10-595.nxml--Gene_Symbol
Caption: we analysed TFs corresponding to TF→miRNA associations having the highest absolute PCC. We ranked **1**  TFs that are predicted to have a central role in regulating miRNAsCREB1ATF2SP3NFE2L2NFE2L1YY1CEBPBRUNX1USF2E2F3ELK1HOXA4
Genes (12): SP3 ATF2 E2F3 USF2 YY1 CREB1 NFE2L2 HOXA4 RUNX1 CEBPB NFE2L1 ELK1
